Paper: PMC12171004
Source: Rummagene, which extracts columns of genes from supplementary tables. Genes are given as human symbols even where the study used another organism, and not in the table's order.

Column: jcav16p2503.nxml-Table_2-Gene
Genes (11): ALDOA PGK1 PFKFB3 PGAM1 BMAL1 GPI PFKFB4 ENO1 ALDOC PFKM GAPDH
